Paper: PMC12570633
Source: Rummagene, which extracts columns of genes from supplementary tables. Genes are given as human symbols even where the study used another organism, and not in the table's order.

Column: 40170_2025_411_MOESM1_ESM.xlsx-3cell_lines_Combo_vs_Ctrl-ENSEMBL
Genes (1078): AAK1, AARS1, ABCA1, ABHD4, ACAD9, ACAP2, ACBD3, ACBD5, ACSS3, ACVR1, ADAM19, ADAT1, ADORA1, ADPRM, AFF4, AHNAK, AIF1L, AKAP17A, AKAP6, AKNA, AKT3, ALDH1L2, ALDH7A1, ALG1, ANAPC15, ANKDD1A, ANKRD11, ANKRD12, ANKRD33B, ANKRD50, ANKRD6, ANO10, ANP32E, APEH, APEX2, APOBEC3B, APOL6, ARAP2, ARCN1, ARFGAP1, ARFIP2, ARFRP1, ARG2, ARHGAP23, ARHGAP26, ARHGAP32, ARHGEF10L, ARHGEF2, ARHGEF39, ARHGEF40, ARID3A, ARL4D, ARRDC2, ARRDC3, ASCL1, ASF1B, ASNS, ATAD2, ATF3, ATF4, ATF5, ATF7, ATOSB, ATP5MC1, ATPSCKMT, ATXN1, B3GNT2, BAIAP2, BAZ2A, BBC3, BCAR3, BCKDHB, BCL10, BCL6, BCORL1, BEND7, BLTP1, BLTP3A, BLVRB, BMF, BMP2, BNIPL, BOLA3, BRAF, BRI3, BRI3BP, BRME1, BRSK1, BTBD9, BTG1, C12orf43, C1S, C1orf115, C21orf58, C2orf72, CA13, CALCOCO2, CAMLG, CAPS, CARS1, CBARP, CBL, CBX2, CBX4, CCDC137, CCDC149, CCDC186, CCDC71, CCDC9, CCNB1IP1, CCND1, CCND2, CCNE2, CCNF, CCNG1, CCNG2, CCPG1, CD55, CDC25A, CDC42EP5, CDC45, CDC6, CDKN1A, CDKN2C, CDR2, CDR2L, CEBPB, CEBPG, CECR2, CEMIP, CENPM, CENPO, CHAC2, CHAF1A, CHAF1B, CHAMP1, CHCHD7, CHD2, CHML, CHST14, CIART, CLCF1, CLDN12, CLIC2, CLIP1, CLIP4, CLK3, CLMN, CLN6, CLN8, CLSPN, CNN1, CNNM2, CNOT12, COBLL1, COG5, COL6A2, COL9A1, COL9A3, COMMD4, COPB1, COPG1, COQ10B, CPEB1, CPEB3, CPEB4, CRACD, CREB3L1, CREB3L2, CREB5, CREBRF, CRISPLD1, CRTC3, CRY2, CRYAB, CSE1L, CSNK1G1, CSPG5, CSRNP1, CSTF2T, CTH, CTNNA1, CTPS1, CTSA, CXXC4, CYBRD1, CYP1B1, CYSTM1, DAB2, DARS2, DBP, DCAF10, DCAF16, DCP1A, DCUN1D3, DDIT3, DDIT4, DDIT4L, DDR2, DGCR8, DHFR, DHODH, DHX9, DLG4, DLGAP1, DLGAP4, DNAAF9, DNAJB4, DNAJB9, DNAJC1, DNAJC11, DNAJC27, DNAJC3, DNAJC30, DNAJC6, DNAJC8, DOCK6, DOK3, DPYSL3, DRAM1, DSCC1, DTX1, DUS2, DUSP16, DUSP4, DUSP8, DYNC2I2, DYRK3, E2F1, E2F2, EDA2R, EDEM1, EED, EEF1A2, EEF2KMT, EEIG1, EGR1, EID1, EIF1, EIF1B, EIF2AK3, EIF2S2, EIF4EBP1, ELAC1, ELAC2, ELAVL3, ELK4, ELL2, ELP6, EMP1, ENC1, EPB41L5, EPHA4, EPHA7, EPHX1, EPS15, ERN1, ERO1B, ERRFI1, ESCO2, ESPL1, EVA1B, FABP7, FADS3, FAHD1, FAM110B, FAM111B, FAM114A1, FAM219A, FAM222A, FAM229A, FAM241B, FAM43A, FANCA, FANCD2, FANCI, FANCL, FBRS, FBXL20, FBXO32, FCHSD1, FEN1, FERMT1, FHIP2A, FIGNL1, FKBP5, FLAD1, FMN1, FNBP1, FNDC11, FNIP1, FOSL1, FOXK1, FOXN3, FRY, FTH1, FTL, FUS, FXN, G6PC3, G6PD, GAB2, GABARAPL1, GADD45A, GALNT2, GAN, GARRE1, GARS1, GAS1, GCDH, GCLM, GDF11, GDF15, GDPD3, GEM, GEMIN4, GFPT1, GINS1, GINS2, GINS3, GINS4, GLB1L2, GLDC, GLIS2, GLIS3, GLYCTK, GMNN, GNA13, GNG2, GOLGA2, GOLGA3, GOLGA4, GOLGA5, GOLGA6L10, GOLGA6L9, GOLGA7B, GOLGB1, GOLPH3L, GOLT1B, GOT1, GPAT3, GPATCH4, GPR137B, GPR146, GPRC5A, GPT2, GRIK3, GRPEL2, GTF2IRD1, GTF3C2, GTPBP2, GVQW3, H1-0, H1-10, H2AX, HBEGF, HBP1, HDLBP, HEBP1, HEBP2, HECA, HERPUD1, HGH1, HIC1, HILPDA, HINT3, HIRIP3, HIVEP1, HLA-B, HLA-DMA, HLA-E, HLA-F, HMBOX1, HMGB1, HMGB3, HMGN3, HMOX1, HNRNPAB, HNRNPD, HNRNPH2, HNRNPM, HPS6, HS3ST3B1, HSD17B14, HSPA13, HSPA5, HSPE1, HYAL2, HYPK, ICAM5, ICMT, ID4, IFRD1, IFT20, IL12A, IL13RA2, IL1RAPL1, IL20RB, IL6R, IMP3, INO80D, INPP4B, INSR, IPO9, IRAK2, IRF7, IRF9, IRS1, ITGA3, ITGA5, ITPRIP, ITSN2, IVD, JAG1, JAK1, JDP2, JMJD1C, JMJD4, JMJD6, JMY, JPT2, JUND, KAT14, KBTBD8, KCMF1, KCNA2, KCND1, KCNJ10, KCNJ2, KCNJ4, KCNK2, KCNT2, KCP, KCTD13, KDELR3, KDM5B, KDM6B, KDM7A, KDM8, KIAA0232, KIAA1614, KIF13B, KIZ, KLF11, KLF3, KLF4, KLF5, KLF6, KLF7, KLF8, KLF9, KLHDC8A, KLHL11, KLHL15, KLHL24, KLHL28, KMT5B, KNOP1, L3MBTL2, LAP3, LARP6, LARS2, LATS2, LBH, LCA5, LCMT2, LCOR, LCORL, LDAF1, LEF1, LEPR, LFNG, LGALS9, LGI2, LGR5, LHFPL2, LIF, LIG1, LMNB1, LMNB2, LPP, LRP1, LRP10, LRP1B, LRRC17, LRRC20, LRRC45, LRRC51, LRRN3, LRRN4CL, LSMEM1, LUM, LYRM7, LYSMD3, LYST, MAB21L1, MACROH2A1, MAD2L1, MAFF, MAFG, MAFK, MAGEF1, MANBA, MANEAL, MAP1B, MAP1LC3B, MAPK6, MAPRE3, MARCKSL1, MARK4, MARVELD1, MBD6, MBNL2, MCCC2, MCM10, MCM2, MCM3, MCM4, MCM5, MCM6, MCM8, MCTP1, MDFI, MED13L, MED22, MED8, MEF2A, MEF2D, MEPCE, METAP1D, METRN, METRNL, METTL13, MICALL1, MID1IP1, MIMS2, MINAR1, MKNK2, MLC1, MLF1, MOB3C, MPP3, MPZ, MRM1, MRPL12, MRPL24, MRPS18A, MRPS7, MRPS9, MRTO4, MSH2, MSMO1, MTCH2, MTG1, MTHFD1, MTHFD2, MTMR3, MVP, MXD1, MXI1, MYADM, MYB, MYBBP1A, MYBL2, MYCBP, MYCN, MYH10, MYO1D, MYO5B, N4BP2L1, NAA40, NAP1L4, NASP, NBEAL1, NCAPD3, NCAPH, NCBP1, NCDN, NCKAP5L, NCOA3, NCOA5, NCOA7, NDEL1, NDN, NDRG1, NDUFAF8, NDUFC2, NECTIN2, NEU1, NFAT5, NFATC2IP, NFE2L2, NFIL3, NFKB2, NFKBID, NFKBIZ, NIBAN1, NMD3, NPC1, NPC2, NQO1, NR1D1, NR1D2, NREP, NRGN, NSUN7, NTAN1, NTHL1, NUDT3, NUFIP2, NUP107, NUP188, NUP210, NUP85, NUPR1, NXPE3, NYAP1, OBSL1, OGA, OLIG1, OLIG2, OPTN, ORC6, OSBP, OSBP2, OSBPL2, OSER1, OSGIN1, OTUD1, OVGP1, OXCT1, OXR1, P4HA2, PALLD, PALM3, PANK3, PAQR4, PARD3B, PARD6B, PARP1, PASK, PATJ, PATL1, PATZ1, PBX1, PCDHB5, PCGF1, PCK2, PCLAF, PCLO, PCMTD1, PCNA, PCNX1, PCNX2, PCYOX1L, PDE3B, PDE7B, PEA15, PEG10, PELI2, PER1, PER3, PERP, PFAS, PGAM1, PGM2L1, PGM3, PGP, PHF1, PHF19, PHF21B, PHGDH, PHKG1, PHLDB3, PIGW, PIK3AP1, PIK3CD, PIM1, PIP4P2, PITPNM1, PITPNM2, PKMYT1, PLA2G15, PLAU, PLCD3, PLCXD2, PLEKHB1, PLEKHF1, PLEKHG1, PLEKHG5, PLEKHM1, PLEKHM3, PLPP5, PLPPR4, PLXNA3, PMPCA, PNMA8B, PODXL, PODXL2, POFUT2, POGLUT3, POLA1, POLA2, POLD1, POLD3, POLE2, POLR1A, POLR1G, POLR2L, POLR3D, POLR3H, POLR3K, POP1, POPDC3, POU3F2, POU6F1, PPARA, PPARGC1A, PPM1E, PPP1R10, PPP1R15A, PPP1R15B, PPP1R16A, PPP1R18, PPP1R3C, PPP3CC, PRDX2, PRIM1, PRKAB2, PRKD2, PRMT6, PRMT7, PRNP, PRR22, PRRC1, PRUNE2, PSD3, PSME3, PSMG4, PTCD2, PTCH1, PTDSS1, PTPN12, PTPRM, PTPRZ1, PWWP2B, PWWP3A, PXDC1, PXDN, PXK, PXMP2, PYCR1, PYCR3, PYGB, RAB11FIP5, RAB39B, RAB3IL1, RAB5A, RAB6B, RAD51AP1, RAD54L, RANBP1, RBAK, RBM12, RBM14, RBM15, RBM33, RC3H1, RCN3, RFFL, RFT1, RFX1, RFXAP, RGS10, RGS16, RGS3, RHBDF1, RHOBTB2, RHOJ, RIDA, RILPL1, RIPK2, RIT1, RLIM, RMND5A, RNF11, RNF169, RNF19B, RNF207, RNF24, RNF41, RORA, RPA3, RPRML, RRAGC, RRM1, RRM2, RRP1B, RRP7A, RRS1, RTKN, RTL8B, RTN4IP1, RUSC2, S100B, SAMD4A, SAMD4B, SAPCD2, SARS1, SAT2, SAXO4, SBF2, SCG5, SDCBP2, SEC23A, SEC24A, SEC24D, SEC31A, SEL1L, SERPINB8, SERPINE1, SERTAD1, SERTAD2, SESN2, SFRP1, SFXN2, SGTB, SHC3, SHMT1, SHROOM2, SHTN1, SIVA1, SIX4, SKA2, SKIC8, SKIL, SKP2, SLC19A1, SLC25A10, SLC25A25, SLC26A11, SLC27A3, SLC2A3, SLC2A6, SLC30A4, SLC31A1, SLC35A2, SLC35A4, SLC35B2, SLC37A4, SLC38A1, SLC3A2, SLC41A2, SLC44A2, SLC6A9, SLC7A1, SLC7A11, SLC7A5, SLCO4A1, SLIRP, SMAD7, SMIM10, SMOC1, SMOX, SNAPC2, SNRNP25, SNRPF, SNX30, SOX3, SPATA33, SPATS2, SPC24, SPC25, SPIRE1, SPOCD1, SPRYD4, SPSB1, SPSB3, SPSB4, SPTY2D1, SQSTM1, SRC, SRRM3, STAM2, STC2, STIM2, STK40, STMN2, STON1, STRN, STX1A, STX3, SUB1, SUMF1, SUOX, SUPT16H, SWSAP1, SWT1, SYNE1, SYNE3, SYNGAP1, SYT1, TARDBP, TARS1, TARS2, TBC1D20, TBC1D8B, TBL1X, TBL3, TBX19, TCEA1, TCF19, TCTA, TCTN3, TEAD3, TEDC1, TEDC2, TEF, TEKT2, TELO2, TESK2, TEX261, TFDP1, TFE3, TFEB, TGFB1, TGIF1, THAP11, THAP7, THEM4, THEM6, THSD4, THY1, TICAM1, TIMM21, TK1, TKFC, TMBIM1, TMEM120A, TMEM121, TMEM143, TMEM167B, TMEM177, TMEM203, TMEM255A, TMEM268, TMEM39A, TMEM54, TMEM91, TMF1, TMPO, TMPRSS5, TNFRSF10B, TNFRSF12A, TNFRSF13C, TNFSF9, TOB2, TOMM40L, TOP2B, TPRG1L, TRAM1, TRIB3, TRIM14, TRIM16, TRIM38, TRIP10, TRIP13, TRPM4, TRUB2, TSC22D3, TSEN2, TSLIG1, TSPYL4, TTBK2, TTC39B, TTC7A, TTC7B, TTF2, TTLL3, TTLL7, TUBA1A, TUBA1B, TUBB4B, TUBE1, TUBGCP5, TULP3, TVP23B, TXNRD1, TYMS, UAP1, UBALD2, UBAP1, UBC, UBR7, UBTF, UCP2, UHRF1, UMPS, UNC5B, UNG, UPP1, URB2, USP53, UTP20, VAT1, VCPIP1, VEGFA, VPS13C, VPS37D, VRK1, VSNL1, WARS1, WASF2, WASHC5, WASL, WBP2, WDHD1, WDR4, WDR45, WDR76, WDR77, WDSUB1, WFIKKN1, WHAMM, WHRN, WIPI1, WSCD1, XBP1, XKR5, XPOT, YARS1, YIPF2, YIPF3, YJU2B, YOD1, YPEL2, YPEL3, YPEL4, YPEL5, ZBED1, ZBTB21, ZBTB34, ZBTB38, ZBTB41, ZBTB43, ZBTB7B, ZC3H4, ZCCHC7, ZFAND3, ZFP36, ZFP36L1, ZFPL1, ZFYVE1, ZMYM5, ZMYND8, ZNF124, ZNF222, ZNF264, ZNF274, ZNF329, ZNF362, ZNF367, ZNF433, ZNF44, ZNF441, ZNF486, ZNF512B, ZNF518B, ZNF551, ZNF571, ZNF587B, ZNF627, ZNF660, ZNF697, ZNF699, ZNF805, ZWINT, ZXDA

Column: 40170_2025_411_MOESM1_ESM.xlsx-3cell_lines_Combo_vs_Ctrl-SYMBOL
Genes (1078): AAK1, AARS1, ABCA1, ABHD4, ACAD9, ACAP2, ACBD3, ACBD5, ACSS3, ACVR1, ADAM19, ADAT1, ADORA1, ADPRM, AFF4, AHNAK, AIF1L, AKAP17A, AKAP6, AKNA, AKT3, ALDH1L2, ALDH7A1, ALG1, ANAPC15, ANKDD1A, ANKRD11, ANKRD12, ANKRD33B, ANKRD50, ANKRD6, ANO10, ANP32E, APEH, APEX2, APOBEC3B, APOL6, ARAP2, ARCN1, ARFGAP1, ARFIP2, ARFRP1, ARG2, ARHGAP23, ARHGAP26, ARHGAP32, ARHGEF10L, ARHGEF2, ARHGEF39, ARHGEF40, ARID3A, ARL4D, ARRDC2, ARRDC3, ASCL1, ASF1B, ASNS, ATAD2, ATF3, ATF4, ATF5, ATF7, ATOSB, ATP5MC1, ATPSCKMT, ATXN1, B3GNT2, BAIAP2, BAZ2A, BBC3, BCAR3, BCKDHB, BCL10, BCL6, BCORL1, BEND7, BLTP1, BLTP3A, BLVRB, BMF, BMP2, BNIPL, BOLA3, BRAF, BRI3, BRI3BP, BRME1, BRSK1, BTBD9, BTG1, C12orf43, C1S, C1orf115, C21orf58, C2orf72, CA13, CALCOCO2, CAMLG, CAPS, CARS1, CBARP, CBL, CBX2, CBX4, CCDC137, CCDC149, CCDC186, CCDC71, CCDC9, CCNB1IP1, CCND1, CCND2, CCNE2, CCNF, CCNG1, CCNG2, CCPG1, CD55, CDC25A, CDC42EP5, CDC45, CDC6, CDKN1A, CDKN2C, CDR2, CDR2L, CEBPB, CEBPG, CECR2, CEMIP, CENPM, CENPO, CHAC2, CHAF1A, CHAF1B, CHAMP1, CHCHD7, CHD2, CHML, CHST14, CIART, CLCF1, CLDN12, CLIC2, CLIP1, CLIP4, CLK3, CLMN, CLN6, CLN8, CLSPN, CNN1, CNNM2, CNOT12, COBLL1, COG5, COL6A2, COL9A1, COL9A3, COMMD4, COPB1, COPG1, COQ10B, CPEB1, CPEB3, CPEB4, CRACD, CREB3L1, CREB3L2, CREB5, CREBRF, CRISPLD1, CRTC3, CRY2, CRYAB, CSE1L, CSNK1G1, CSPG5, CSRNP1, CSTF2T, CTH, CTNNA1, CTPS1, CTSA, CXXC4, CYBRD1, CYP1B1, CYSTM1, DAB2, DARS2, DBP, DCAF10, DCAF16, DCP1A, DCUN1D3, DDIT3, DDIT4, DDIT4L, DDR2, DGCR8, DHFR, DHODH, DHX9, DLG4, DLGAP1, DLGAP4, DNAAF9, DNAJB4, DNAJB9, DNAJC1, DNAJC11, DNAJC27, DNAJC3, DNAJC30, DNAJC6, DNAJC8, DOCK6, DOK3, DPYSL3, DRAM1, DSCC1, DTX1, DUS2, DUSP16, DUSP4, DUSP8, DYNC2I2, DYRK3, E2F1, E2F2, EDA2R, EDEM1, EED, EEF1A2, EEF2KMT, EEIG1, EGR1, EID1, EIF1, EIF1B, EIF2AK3, EIF2S2, EIF4EBP1, ELAC1, ELAC2, ELAVL3, ELK4, ELL2, ELP6, EMP1, ENC1, EPB41L5, EPHA4, EPHA7, EPHX1, EPS15, ERN1, ERO1B, ERRFI1, ESCO2, ESPL1, EVA1B, FABP7, FADS3, FAHD1, FAM110B, FAM111B, FAM114A1, FAM219A, FAM222A, FAM229A, FAM241B, FAM43A, FANCA, FANCD2, FANCI, FANCL, FBRS, FBXL20, FBXO32, FCHSD1, FEN1, FERMT1, FHIP2A, FIGNL1, FKBP5, FLAD1, FMN1, FNBP1, FNDC11, FNIP1, FOSL1, FOXK1, FOXN3, FRY, FTH1, FTL, FUS, FXN, G6PC3, G6PD, GAB2, GABARAPL1, GADD45A, GALNT2, GAN, GARRE1, GAS1, GCDH, GCLM, GDF11, GDF15, GDPD3, GEM, GEMIN4, GFPT1, GINS1, GINS2, GINS3, GINS4, GLB1L2, GLDC, GLIS2, GLIS3, GLYCTK, GMNN, GNA13, GNG2, GOLGA2, GOLGA3, GOLGA4, GOLGA5, GOLGA6L10, GOLGA6L19, GOLGA6L9, GOLGA7B, GOLGB1, GOLPH3L, GOLT1B, GOT1, GPAT3, GPATCH4, GPR137B, GPR146, GPRC5A, GPT2, GRIK3, GRPEL2, GTF2IRD1, GTF3C2, GTPBP2, GVQW3, H1-0, H1-10, H2AX, HBEGF, HBP1, HDLBP, HEBP1, HEBP2, HECA, HERPUD1, HGH1, HIC1, HILPDA, HINT3, HIRIP3, HIVEP1, HLA-B, HLA-DMA, HLA-E, HLA-F, HMBOX1, HMGB1, HMGB3, HMGN3, HMOX1, HNRNPAB, HNRNPD, HNRNPH2, HNRNPM, HPS6, HS3ST3B1, HSD17B14, HSPA13, HSPA5, HSPE1, HYAL2, HYPK, ICAM5, ICMT, ID4, IFRD1, IFT20, IL12A, IL13RA2, IL1RAPL1, IL20RB, IL6R, IMP3, INO80D, INPP4B, INSR, IPO9, IRAK2, IRF7, IRF9, IRS1, ITGA3, ITGA5, ITPRIP, ITSN2, IVD, JAG1, JAK1, JDP2, JMJD1C, JMJD4, JMJD6, JMY, JPT2, JUND, KAT14, KBTBD8, KCMF1, KCNA2, KCND1, KCNJ10, KCNJ2, KCNJ4, KCNK2, KCNT2, KCP, KCTD13, KDELR3, KDM5B, KDM6B, KDM7A, KDM8, KIAA0232, KIAA1614, KIF13B, KIZ, KLF11, KLF3, KLF4, KLF5, KLF6, KLF7, KLF8, KLF9, KLHDC8A, KLHL11, KLHL15, KLHL24, KLHL28, KMT5B, KNOP1, L3MBTL2, LAP3, LARP6, LARS2, LATS2, LBH, LCA5, LCMT2, LCOR, LCORL, LDAF1, LEF1, LEPR, LFNG, LGALS9, LGI2, LGR5, LHFPL2, LIF, LIG1, LMNB1, LMNB2, LOC107987457, LPP, LRP1, LRP10, LRP1B, LRRC17, LRRC20, LRRC45, LRRN3, LRRN4CL, LRTOMT, LSMEM1, LUM, LYRM7, LYSMD3, LYST, MAB21L1, MACROH2A1, MAD2L1, MAFF, MAFG, MAFK, MAGEF1, MANBA, MANEAL, MAP1B, MAP1LC3B, MAPK6, MAPRE3, MARCKSL1, MARK4, MARVELD1, MBD6, MBNL2, MCCC2, MCM10, MCM2, MCM3, MCM4, MCM5, MCM6, MCM8, MCTP1, MDFI, MED13L, MED22, MED8, MEF2A, MEF2D, MEPCE, METAP1D, METRN, METRNL, METTL13, MICALL1, MID1IP1, MIMS2, MINAR1, MKNK2, MLC1, MLF1, MOB3C, MPP3, MPZ, MRM1, MRPL12, MRPL24, MRPS18A, MRPS7, MRPS9, MRTO4, MSH2, MSMO1, MTCH2, MTG1, MTHFD1, MTHFD2, MTMR3, MVP, MXD1, MXI1, MYADM, MYB, MYBBP1A, MYBL2, MYCBP, MYCN, MYH10, MYO1D, MYO5B, N4BP2L1, NAA40, NAP1L4, NASP, NBEAL1, NCAPD3, NCAPH, NCBP1, NCDN, NCKAP5L, NCOA3, NCOA5, NCOA7, NDEL1, NDN, NDRG1, NDUFAF8, NDUFC2, NECTIN2, NEU1, NFAT5, NFATC2IP, NFE2L2, NFIL3, NFKB2, NFKBID, NFKBIZ, NIBAN1, NMD3, NPC1, NPC2, NQO1, NR1D1, NR1D2, NREP, NRGN, NSUN7, NTAN1, NTHL1, NUDT3, NUFIP2, NUP107, NUP188, NUP210, NUP85, NUPR1, NXPE3, NYAP1, OBSL1, OGA, OLIG1, OLIG2, OPTN, ORC6, OSBP, OSBP2, OSBPL2, OSER1, OSGIN1, OTUD1, OVGP1, OXCT1, OXR1, P4HA2, PALLD, PALM3, PANK3, PAQR4, PARD3B, PARD6B, PARP1, PASK, PATJ, PATL1, PATZ1, PBX1, PCDHB5, PCGF1, PCK2, PCLAF, PCLO, PCMTD1, PCNA, PCNX1, PCNX2, PCYOX1L, PDE3B, PDE7B, PEA15, PEG10, PELI2, PER1, PER3, PERP, PFAS, PGAM1, PGM2L1, PGM3, PGP, PHF1, PHF19, PHF21B, PHGDH, PHKG1, PHLDB3, PIGW, PIK3AP1, PIK3CD, PIM1, PIP4P2, PITPNM1, PITPNM2, PKMYT1, PLA2G15, PLAU, PLCD3, PLCXD2, PLEKHB1, PLEKHF1, PLEKHG1, PLEKHG5, PLEKHM1, PLEKHM3, PLPP5, PLPPR4, PLXNA3, PMPCA, PNMA8B, PODXL, PODXL2, POFUT2, POGLUT3, POLA1, POLA2, POLD1, POLD3, POLE2, POLR1A, POLR1G, POLR2L, POLR3D, POLR3H, POLR3K, POP1, POPDC3, POU3F2, POU6F1, PPARA, PPARGC1A, PPM1E, PPP1R10, PPP1R15A, PPP1R15B, PPP1R16A, PPP1R18, PPP1R3C, PPP3CC, PRDX2, PRIM1, PRKAB2, PRKD2, PRMT6, PRMT7, PRNP, PRR22, PRRC1, PRUNE2, PSD3, PSME3, PSMG4, PTCD2, PTCH1, PTDSS1, PTPN12, PTPRM, PTPRZ1, PWWP2B, PWWP3A, PXDC1, PXDN, PXK, PXMP2, PYCR1, PYCR3, PYGB, RAB11FIP5, RAB39B, RAB3IL1, RAB5A, RAB6B, RAD51AP1, RAD54L, RANBP1, RBAK, RBM12, RBM14, RBM15, RBM33, RC3H1, RCN3, RFFL, RFT1, RFX1, RFXAP, RGS10, RGS16, RGS3, RHBDF1, RHOBTB2, RHOJ, RIDA, RILPL1, RIPK2, RIT1, RLIM, RMND5A, RNF11, RNF169, RNF19B, RNF207, RNF24, RNF41, RORA, RPA3, RPRML, RRAGC, RRM1, RRM2, RRP1B, RRP7A, RRS1, RTKN, RTL8B, RTN4IP1, RUSC2, S100B, SAMD4A, SAMD4B, SAPCD2, SAT2, SAXO4, SBF2, SCG5, SDCBP2, SEC23A, SEC24A, SEC24D, SEC31A, SEL1L, SERPINB8, SERPINE1, SERTAD1, SERTAD2, SESN2, SFRP1, SFXN2, SGTB, SHC3, SHMT1, SHROOM2, SHTN1, SIVA1, SIX4, SKA2, SKIC8, SKIL, SKP2, SLC19A1, SLC25A10, SLC25A25, SLC26A11, SLC27A3, SLC2A3, SLC2A6, SLC30A4, SLC31A1, SLC35A2, SLC35A4, SLC35B2, SLC37A4, SLC38A1, SLC3A2, SLC41A2, SLC44A2, SLC6A9, SLC7A1, SLC7A11, SLC7A5, SLCO4A1, SLIRP, SMAD7, SMIM10, SMOC1, SMOX, SNAPC2, SNRNP25, SNRPF, SNX30, SOX3, SPATA33, SPATS2, SPC24, SPC25, SPIRE1, SPOCD1, SPRYD4, SPSB1, SPSB3, SPSB4, SPTY2D1, SQSTM1, SRC, SRRM3, STAM2, STC2, STIM2, STK40, STMN2, STON1, STRN, STX1A, STX3, SUB1, SUMF1, SUOX, SUPT16H, SWSAP1, SWT1, SYNE1, SYNE3, SYNGAP1, SYT1, TARDBP, TARS1, TARS2, TBC1D20, TBC1D8B, TBL1X, TBL3, TBX19, TCEA1, TCF19, TCTA, TCTN3, TEAD3, TEDC1, TEDC2, TEF, TEKT2, TELO2, TESK2, TEX261, TFDP1, TFE3, TFEB, TGFB1, TGIF1, THAP11, THAP7, THEM4, THEM6, THSD4, THY1, TICAM1, TIMM21, TK1, TKFC, TMBIM1, TMEM120A, TMEM121, TMEM143, TMEM167B, TMEM177, TMEM203, TMEM255A, TMEM268, TMEM39A, TMEM54, TMEM91, TMF1, TMPO, TMPRSS5, TNFRSF10B, TNFRSF12A, TNFRSF13C, TNFSF9, TOB2, TOMM40L, TOP2B, TPRG1L, TRAM1, TRIB3, TRIM14, TRIM16, TRIM38, TRIP10, TRIP13, TRPM4, TRUB2, TSC22D3, TSEN2, TSLIG1, TSPYL4, TTBK2, TTC39B, TTC7A, TTC7B, TTF2, TTLL3, TTLL7, TUBA1A, TUBA1B, TUBB4B, TUBE1, TUBGCP5, TULP3, TVP23B, TXNRD1, TYMS, UAP1, UBALD2, UBAP1, UBC, UBR7, UBTF, UCP2, UHRF1, UMPS, UNC5B, UNG, UPP1, URB2, USP53, UTP20, VAT1, VCPIP1, VEGFA, VPS13C, VPS37D, VRK1, VSNL1, WARS1, WASF2, WASHC5, WASL, WBP2, WDHD1, WDR4, WDR45, WDR76, WDR77, WDSUB1, WFIKKN1, WHAMM, WHRN, WIPI1, WSCD1, XBP1, XKR5, XPOT, YARS1, YIPF2, YIPF3, YJU2B, YOD1, YPEL2, YPEL3, YPEL4, YPEL5, ZBED1, ZBTB21, ZBTB34, ZBTB38, ZBTB41, ZBTB43, ZBTB7B, ZC3H4, ZCCHC7, ZFAND3, ZFP36, ZFP36L1, ZFPL1, ZFYVE1, ZMYM5, ZMYND8, ZNF124, ZNF222, ZNF264, ZNF274, ZNF329, ZNF362, ZNF367, ZNF433, ZNF44, ZNF441, ZNF486, ZNF512B, ZNF518B, ZNF551, ZNF571, ZNF587B, ZNF627, ZNF660, ZNF697, ZNF699, ZNF805, ZWINT, ZXDA
